Gene lists read by software from the paper's tables and supplementary files (Rummagene). Names were converted to human gene symbols, whatever the organism studied; row order is not kept.

Genes (9): ABCG2 GAPDH KRT12 KRT14 KRT15 KRT19 KRT3 KRT5 KRT7
Column: mv-v17-2102.nxml--Gene_symbol
Caption: than ninefold increased expression and 10 genes had a greater than fourfold decreased expression (**Table 2**)  Up- and down-regulated genes in cells of the limbal epithelial stem cell nicheCXCL12ISL1COL2A1NCAM1ABCGG2KRT15ACANFOXA2GJB1MSX1CD8BDHHCDC2GJA1CCNA2PARD6AKAT2ADVL1JAG1S100BFRAT1

Genes (19): ACAN CCNA2 CD8B COL2A1 CXCL12 DHH DVL1 FOXA2 FRAT1 GJA1 GJB1 ISL1 JAG1 KAT2A KRT15 MSX1 NCAM1 PARD6A S100B
Column: mv-v17-2102.nxml--Symbol

Paper: PMC3156782
